Gene lists read by software from the paper's tables and supplementary files (Rummagene). Names were converted to human gene symbols, whatever the organism studied; row order is not kept.

Genes (13): BMP2, CHAT, FABP4, ISL1, LPL, MAP2, MNX1, NANOG, POU5F1, RUNX2, SOX2, SOX9, YWHAZ
Column: TACS_23_1626280.nxml--Gene
Caption: on a 1.5% agarose gel. The primers used in the study are listed in **Table 1**  List of primers used in the studyOCT4SOX2NANOGPPARγFABP4LPLRUNX2OSTEONECTINBMP2SOX9AGGRECANCOLLAGEN IIBETA-3MAP2HB9ISL1CHATYWHAZ

Paper: PMC6711138
